Paper: PMC3788770
Source: Rummagene, which extracts columns of genes from supplementary tables. Genes are given as human symbols even where the study used another organism, and not in the table's order.

Column: pone.0074846.pdf-3-Unnamed_9
Genes (25): ALX4, ANO6, BRSK1, CPNE4, CSTPP1, CTTNBP2NL, DACH1, FCAR, GALNT18, GP6, HACL1, KLF12, MZT1, NLRP4, NPTX1, NR2F1, PDGFC, PTPA, RAB28, RBMS3, RIF1, SNCAIP, TSPAN18, WDFY3, ZNF582
